Paper: PMC10850104
Gene lists read by software from the paper's tables and supplementary files (Rummagene). Names were converted to human gene symbols, whatever the organism studied; row order is not kept.

Column: 41467_2024_45324_MOESM5_ESM.xlsx-Fucoproteomics-Unnamed_32
Genes (511): S100A14, RPL12, IL1RAP, SLC39A10, TMEM33, AKNAD1, DHX9, MYO6, SGSH, STOML2, SYNM, PPT1, CSPG4, EEF2, CCT3, EEF1B2, CKAP4, ST3GAL6, PRNP, RCN3, NUCLEOLIN, S100A8, PTPRJ, AIMP2, RNH1, MCAM, RPL3, ALB, ATP1B3, NRP2, RPL7, CMYA5, RPS23, MYBBP1A, CPSF7, LAMP1, KRT35, SF3B1, FBN1, RPS24, IGF2R, GNS, TMED10, RAN, PIGS, PRPF8, SFXN1, RPN1, ICAM1, RPL28, RTCB, TUBB3, ANP32E, SLC1A5, RPL36, RPS19, CHST14, SYNCRIP, HSP90B1, HYOU1, PRKDC, THRAP3, H1-10, TPBG, GBA1, GAPDH, FAP, KATNAL2, OSTC, KRT85, GALNT5, PHB2, LAMA4, EIF3A, RPS3A, HNRNPF, GNL3, DDX1, HNRNPL, TUBB6, COL6A3, NT5E, SUB1, COXFA4, ANXA1, TIAL1, RBM39, LRRC8A, PARS2, HNRNPH3, SSR3, HNRNPR, ITGA2, RPS2, RPN2, UGGT1, VDAC1, RBM3, LMO7, ALYREF, SNRPE, L1CAM, ITIH5, PDIA6, PLAUR, RPS26, DNAH17, RPL31, RPS20, LRRC8C, STAT1, C1QBP, PARP1, SSRP1, HSPA9, ST3GAL4, PLXNB3, CPVL, COLGALT1, KHDRBS1, FAU, KRT83, DNAJA1, XPO1, ILF2, MDH2, ITGA3, RPL27, LYZ, SERPINH1, TMED1, LRP1, TUFM, RPS8, GOLM1, CAVIN1, ATP5F1C, CD36, SLC26A2, KRT4, TTYH3, CTSC, RBM14, ALCAM, M6PR, EFHD1, GUSB, RPL11, HNRNPA2B1, SLC7A5, P3H1, FLG2, CAPZA1, SLC4A7, RPL18, YWHAQ, RPL38, AGK, PPP1R9B, AHCY, TIMP3, CTSB, FN1, CFAP91, AGRN, HEXB, ESYT1, PLOD3, KRT77, IGFBP2, PHB1, EFCAB14, PKM, HNRNPM, SVIL, MYH10, TNC, SNRPA, FKBP10, SLC25A11, B4GALT3, SND1, RPS29, MMP14, GPNMB, DDR2, NRCAM, PTGFRN, DDX5, MYO18A, PRPF19, HNRNPU, FAT1, RPS6, GRID2IP, GANAB, IGFBP3, ETV2, CAPZA2, HSPG2, PTBP1, RPS11, ARG1, NPM1, LAMP2, ARGLU1, RALY, ITGA6, GZMA, RPS14, RPL18A, CEMIP2, SRP68, RPL23, CAV1, PIGK, MYH11, ZNF502, IFNW1, KRT1, TRA2B, GLA, FABP5, TMEM87A, RFX6, B3GAT3, DDX17, RPL7A, CHST3, CALU, GSN, B4GALT5, TMED9, HNRNPK, SRSF7, TAF15, EIF4A3, MRC2, EIF3G, ATP5ME, IGSF3, FARSA, MYOF, KRT5, SDF4, RPL24, CAPZB, CNP, DDX41, BLTP2, RPL23A, SRSF1, CD109, VCP, NCS1, SLC3A2, QSOX2, ITGB1, KRT36, PRSS58, PTK7, HNRNPA3, CDH13, TSLIG3A, NPC1, CCDC126, LOXL2, CTSZ, DBN1, PLXNB2, YWHAG, RPS15, P3H2, TUBB8, ARCN1, NCSTN, ITGA1, RPL35, LGALS3, CD163L1, KRT33B, MYO1D, RACK1, ITGAV, ATXN2L, DPM1, CALR, ADAM15, SLC39A14, SSH1, TOR1AIP1, FAM20C, FREM2, DYNC1H1, CTNNA3, PRCP, EGFR, CDH19, TPP1, RPL14, PPIA, DNAJC10, SERPINB12, DIS3, ITGA4, SNRNP200, VDAC2, LRRTM4, IQGAP1, SRP14, SARS2, HADHB, MYO1B, HSPB1, TTN, HNRNPD, HRNR, TMED4, CALD1, PCDH1, KPNA2, HNRNPA0, FKBP9, RPL29, CD44, PLD3, SLC44A2, DHX15, NUDT21, CSE1L, TFG, RPS15A, LAMC1, LRRC59, RPS17, KRT6A, P4HB, ARF4, RPS12, ITFG1, ITM2C, RPSA, TARDBP, FLII, ITGB3, SPTAN1, SQSTM1, HNRNPDL, ANXA11, KCNB1, PLAT, SLC25A1, SGCD, JUP, HNRNPAB, HIC2, MGAT2, KRT13, SSBP1, PPP1R18, IPO7, RPL13, MTCH2, FUS, ACIN1, EEF1G, EEF1D, SNRPD3, UQCRC2, RPS13, MGAT4B, PTPRZ1, KPNB1, MGAT5, RPS3, EWSR1, CELSR2, MYO1C, FBL, MPRIP, RPL27A, ENPP1, RPL22, ENG, EPRS1, MYH14, RPS16, RPS18, KHSRP, ZCCHC17, DAZAP1, FAM20A, AP1G1, HNRNPUL1, KIRREL1, HM13, CDH2, RPL9, KRT82, CAPRIN1, HSPD1, DDX21, SIPA1L1, DSG1, S100A9, DNAJB11, ABCE1, RPS7, LRRFIP2, XRCC6, IDH2, FUBP1, DSP, SERPINE2, PLOD1, KRT2, PDIA4, PPP1CC, NOP58, ATP2A2, EFTUD2, ATP5PO, TOMM40, COL18A1, MATR3, TIA1, RAB14, CPSF6, RPL4, ANXA7, EIF3D, KRT9, LDLR, ICAM5, HACD3, C1orf35, RPS5, ITGB5, RPL30, RPL8, KRT16, XRCC5, KIAA0319L, SNRPB2, LGALS1, RPL15, RPS25, COPG1, RPLP2, COPA, SLC4A2, RPL10A, GAA, MOGS, LNPEP, UBAP2L, LIPA, SUMF2, CD276, FUT4, RPLP1, DSG2, SLC25A3, RPL19, RSAD2, HADHA, NES, EIF3I, ACP2, GLG1, RPL17, GOLIM4, SRSF3, SNRNP70, ITGA5, ADGRG1, PCMT1, FASN, THBS2, POLDIP3, CPD, EFHD2, GNPTAB, LIMA1, RAB7A, MAN2B1, TMPRSS13, RPL6, RPL35A, TFRC, EIF3B, SNU13, RTRAF, RPS9, PRSS1, RPL21, RPL5, LRP2, PKP1, CTNNB1, HSPA5, ATP5F1A, SSB, EXOC3L2, KRT75, KRT78, ITPR3, ACSL3, SLC20A1, UBAP2, ARL6IP4

Column: 41467_2024_45324_MOESM7_ESM.xlsx-Fig_2a-JASPAR_predicted_AR-binding_possibility_Score_10
Genes (10): FUT2, FUT1, SLC35H1, FUT4, FUT8, FUT9, FCSK, FUT5, FUT6, POFUT3

Column: 41467_2024_45324_MOESM7_ESM.xlsx-Fig_2d-Correlation_Pearson_r
Genes (13): POFUT4, FUT8, FUT2, FUT7, POFUT1, FUT5, FUT3, POFUT2, FUT9, FUT1, FUT4, POFUT3, FUT6

Column: 41467_2024_45324_MOESM7_ESM.xlsx-Fig_3a-Volcano_blot_FUT4-OE_ARi_vs_Control
Genes (200): ECE1, MINK1, VRK3, MFN1, EZH2, ZMYM4, MTCH2, C2CD5, RREB1, PHF8, HAT1, UBN1, MYO16, ARNT, RGPD5, AAK1, ZC3HC1, CNOT1, TTC28, TNS2, KANK2, SRSF1, MDC1, DDX55, FARP1, NOP58, EEF1D, DDX20, FOXK1, GTF2I, FMNL3, RSF1, PAK2, NEDD1, CLN3, RAB8A, TBX2, XRCC1, ITPKB, AHCTF1, NFX1, NUFIP2, ATRX, NCBP3, CDYL, NOC2L, TPX2, OXR1, NR2C2, TPD52, CEP55, BAZ2A, PALM2AKAP2, POLDIP3, RRBP1, SP100, NPAT, FXR2, DAXX, KIF4A, JADE3, PML, RAD18, HDAC9, NONO, ATG9A, STK26, SAMD1, DIDO1, ITPR1, NOP2, BAZ1A, MYC, MYSM1, EDC4, SOX5, WDFY3, PDS5A, CCDC6, GTPBP4, DHX34, MEPCE, NELFE, PELP1, OSBP, PLEC, NUF2, KMT2B, VIPAS39, WDHD1, NUCKS1, UBQLN2, MCM2, KLF9, ARL3, CDC20, NUMA1, NSD3, H1-10, DMXL1, CENPF, RAD50, BARD1, DOT1L, HMGA1, YAP1, LIN37, TOP2A, REEP3, ESCO2, FGF13, DOCK7, CDK1, FRMD6, NOLC1, DBF4, GRB10, OSTF1, ICE1, PDS5B, KIAA1217, KAT7, KIF11, BCAR1, SPAG9, KMT2A, CDK2, LMO7, TRIP12, PEBP1, BAZ1B, CENPT, MAP4, NAB2, NCOR2, STRN4, SF3B1, VGLL4, AP3D1, FCHO2, ANLN, DNM2, UBE3C, POLR2A, LMNB1, STMN1, RIN1, PNKP, TJP2, DOCK4, CDK16, REXO4, MASTL, SYMPK, FOXD2, MAP1B, SMTN, OFD1, TP53BP2, RB1, TRIM28, PSIP1, UNG, CHAF1A, RIF1, NPM1, HUWE1, WIZ, PHF6, SPTBN1, SUPT6H, TRIP10, MELK, CHD1, RAD54L2, IGF2R, CALD1, SRRM1, MSH6, EPHA2, SRRM2, PPIP5K2, SYNE1, RPL14, WDR62, DDX21, SENP3, STK10, TANC2, NUP98, NUSAP1, CTR9, GNL1, GIT1, HMGA2, PCBP1, CCDC9, VASH2, SON, DKC1

Column: 41467_2024_45324_MOESM7_ESM.xlsx-Fig_3a-AR-dependent_FUT4-independent_proteins
Genes (241): HAT1, SENP3, AAK1, NEDD1, POLD3, KGD4, LMO7, RIF1, DBF4, TMPO, ARNT, AKT1S1, FGF13, BAZ1A, ZNF512B, RIN1, CEP170, FOXK1, TANC2, PHLDB1, PDS5B, VASH2, CTPS1, GMPS, CHAF1B, ANKRD34A, EIF4G2, PTPN21, MAP7D2, TNS3, DIS3L2, KIAA1217, PNPLA7, KIF4A, TOP2A, MAP4, TP53BP1, GPS1, ITPKB, UBAP2L, VIPAS39, SMTN, TNS2, IQSEC1, ZC3HAV1, HDGFL2, NUP98, NUF2, ZC3H13, NUP153, SRRM2, KIF18A, DOCK10, MARCKS, NOC2L, ESCO2, ECE1, SLC38A1, TBC1D4, DENND4C, NUMA1, NUFIP2, PALM2AKAP2, CLASP2, UBN1, TMEM106B, SHROOM1, GRB10, LIN37, TJP2, CCDC6, ATG9A, CDYL, ANKRD13D, CAMSAP2, HMGA1, GTF2I, HUWE1, C2CD5, GTF3C2, TTC28, FARP1, ATXN2L, TWIST1, CNOT1, NCBP3, NFX1, CHD1, ZNF106, ZMYM4, SAMD1, PRRC2A, VIM, POLR2A, H1-4, HMGA2, PRRC2B, SPTBN1, NCAPH, CLASP1, TNRC18, DLC1, NOP2, CENPT, DDX21, HIRIP3, MACROH2A1, EZH2, MCM2, TRIP10, SUPT6H, CIT, CCDC137, RAD50, PSIP1, DDX55, MKI67, NPM1, STMN1, DIDO1, NR2C2, MAGED2, LMNB1, DOCK7, MDC1, MELK, WIZ, RSF1, RB1, STK10, KAT7, CALD1, SPAG9, INTS1, RSL1D1, CREBBP, TOR1AIP1, MYO16, FBL, DEPDC1B, NES, DHX34, MYO18A, NOLC1, NUSAP1, CANX, PCBP1, H1-10, PIMREG, AHNAK, MSH6, OCIAD1, ANLN, PML, PDS5A, RPL14, GATAD2B, NSD3, SOX5, CLN3, CENPF, MAP1B, KMT2A, CCDC187, TPX2, ZNF318, EPHA2, BCAR1, BAZ1B, DKC1, KMT2B, POLDIP3, NHSL3, DDX20, CHAMP1, KCTD15, TBX2, VRK3, EIF2AK2, PPIP5K2, GIT1, PLEKHA2, NPAT, MVB12A, ANKS1A, FOXD2, PLEC, TCOF1, DMXL1, CEP55, TRIP12, HASPIN, NUCKS1, KANK2, NUP188, WDR62, NIFK, PRKCD, REXO4, TBXA2R, MYSM1, PDXDC1, RRBP1, PHF6, AKAP12, KIF11, MEPCE, RAD18, RBM12B, PELP1, IQGAP3, WDHD1, DOT1L, MYBBP1A, SRSF1, DNM2, CDK16, C1orf21, TMEM181, MYC, OXR1, MINK1, ATRX, CAVIN3, UNG, BARD1, NOP58, NCAPG, SYNE1, ERCC6L, OSBP, ZC3H11A, GNL1, SRRM1, CDC20, PTPRZ1, NCOR2, NFATC2, CDK1, NUCLEOLIN, DYNC1I2

Column: 41467_2024_45324_MOESM7_ESM.xlsx-Fig_3a-AR-_AND_FUT4-dependent_proteins
Genes (95): VIM, CTR9, RAB11FIP5, TJP2, TP53BP1, HUWE1, NUP98, PHLDB1, UBAP2L, CDK16, ECE1, ITPR1, CEP170, NUP153, TBC1D4, PSIP1, NES, STK10, MYO18A, PLEC, EDC4, GAPVD1, AKT1S1, ZC3HAV1, NPM1, SRRM1, PLEKHG3, NIBAN2, LMNB1, CAMSAP2, PML, SPAG9, PHF8, SRGAP2, OSTF1, ATRX, CALD1, NOTCH2, NHSL3, SMTN, MYSM1, PCBP1, SON, NIBAN1, ZC3H13, CTPS1, CEP170B, VIPAS39, MINK1, YAP1, DOCK7, TRIM28, SLC35H1, PALM2AKAP2, PRKCE, SF3B1, MAP4, PRKCD, MEPCE, FKBP15, ARL3, PRRC2B, SLC39A14, MVB12A, FOXK1, SENP3, NCBP3, TOR1AIP1, EIF4EBP1, WDR62, EIF4G1, PPIP5K2, SRRM2, IGF2R, CHAMP1, NUFIP2, FXR2, MAP2, ATP11B, ARHGEF12, EEF1D, ZMYM4, ATXN2L, AHNAK, GIGYF1, SMARCAD1, MAP1B, DENND4C, FCHO2, BAIAP2, PRPF6, REEP3, ATG9A, TTLL12, NAB2

Column: 41467_2024_45324_MOESM7_ESM.xlsx-Fig_3b-3c-Unnamed_6; 41467_2024_45324_MOESM7_ESM.xlsx-Supplementary_Fig_3d-Unnamed_6
Genes (322): VIM, SH3PXD2A, ZC3H13, AATF, NUMA1, DENND4C, RBM14, ZNF574, CAMSAP2, ABCF1, SCARF2, GPATCH8, PPFIBP1, KIF23, RB1, CCDC86, SQSTM1, SNTB1, RANGAP1, USP34, ITPRID2, CDK3, TP53BP1, CHD1, NES, MACF1, ARHGAP21, MED1, PATL1, PRPF6, ZRANB2, ZMYM4, THRAP3, NEK1, TBX2, PHF6, BAG3, AHNAK, PKN2, PHIP, RRP1B, MGA, TBC1D4, PRKCI, GAPVD1, SPAG9, IQSEC1, ARL3, ANLN, PHLDB2, SRGAP2, NHSL3, LUZP1, VCL, TOP2B, HNRNPU, RICTOR, HACE1, DOCK5, NIBAN2, FAM53C, LMNB1, SENP3, TRIM24, MARK2, ZNF318, WNK1, BUD13, RAB11FIP1, OSBPL3, DDX21, PHLDB1, KAT7, MAP2, TOX4, PPIP5K2, AFDN, KIF13B, NUP155, MYBBP1A, KIF1B, KIAA0930, ZCCHC24, LYN, DCBLD2, GATAD2B, SLC35H1, SUPT6H, POLR1G, NUCKS1, UTP14A, ZNRF2, PPP1R18, AHNAK2, C2CD2L, ARHGEF12, MAP1B, PRKAB1, MINK1, EIF4G1, GLCCI1, SPICE1, RAF1, LARP1, GIT1, MICAL3, NFATC2, ATXN2, TLN1, RBM6, CNOT4, UTP3, WAC, WDR62, FRMD6, POLM, NUP153, HUWE1, CAVIN1, AP3D1, MAPKBP1, CD2AP, PALM2AKAP2, TP53BP2, RFC1, OTUD5, NUP98, TSSC4, PRKCD, SKIC2, VPS50, SEC16A, ZMYND8, PI4KB, RIPOR1, PLEKHG3, PCBP1, SUGP1, ARHGAP23, MITF, ACAP2, NCOR1, NAV1, RPS6, ARFGAP2, YAP1, NUFIP2, ATXN1, SYAP1, R3HDM2, ERF, CNOT12, ADD1, LMO7, SCAF11, MVB12A, OXR1, CDK13, PHC3, HPS5, PCDH9, IRS2, RRP8, ECE1, SHROOM1, KMT2B, SON, SCRIB, C1orf21, PPP6R3, SRRM2, EPB41L2, CAPZB, PLEKHA5, RSL1D1, TJAP1, IQGAP3, NDRG1, PLEC, FLNC, IRF2BPL, CHAMP1, ATXN2L, ARHGEF11, HP1BP3, FKBP15, MAP4, SPRED2, VIPAS39, EEF1D, TSC2, RAD18, SMARCAD1, MAP7D1, ZC3HAV1, MAGED2, NCAPH, CALD1, EVA1A, SNTB2, EPB41L3, LIMA1, PRKAA1, LYST, GBF1, DYNC1LI1, EPHA2, UIMC1, CDC23, PTPRZ1, FLNA, DST, NCOR2, SLTM, MARCKS, HTT, ATRX, LZTS1, RABGEF1, MRE11, PRR12, HECTD1, PTPN12, NIBAN1, EIF4B, NUP107, USP10, PTPN14, AKAP12, MEPCE, LMNA, RANBP2, ATP11B, EDC4, APBB2, XPR1, TMPO, CLASP1, MTDH, ARHGEF17, NUP214, CDK7, HNRNPK, PCBP2, SVIL, MORC2, TMEM87A, STARD3NL, TCOF1, CDK16, CEP170B, SP110, PHACTR4, CTTN, NUP35, RPRD2, PRKD3, ROCK2, PABIR1, DAXX, ZBTB21, ARHGAP35, TXNIP, NOTCH2, REPS1, SRRM1, MYO18A, AKAP1, ILRUN, AAK1, TRIP12, MPDZ, AVL9, MATR3, UBAP2L, SPEN, PPP1R9B, LPIN1, NOC2L, ARHGAP45, MAGI3, MTMR6, SRPK2, PHF8, CANX, STK10, PACS1, MTCL2, EHBP1, ABI1, ANKRD34A, FOXK1, RFX7, SIN3A, RALBP1, ADGRL2, SF3B1, FOSL1, RAB11FIP5, FXR2, BCL9L, NAPRT, CBX4, ATRIP, CRTC2, MAP1A, RALGAPA1, AFF4, EIF4EBP1, PBK, PTPN21, DOCK7, FCHO2, ARFGAP1, PUM1, SMTN, UPF1, WRNIP1, ITPR3, CTNND1, CEP170, SASH1

Column: 41467_2024_45324_MOESM7_ESM.xlsx-Fig_3b-3c-Unnamed_13; 41467_2024_45324_MOESM7_ESM.xlsx-Supplementary_Fig_3d-Unnamed_13
Genes (177): PCM1, ICE1, NES, AGFG1, ARHGEF11, ZYX, PHLDB1, KIF13B, DBN1, THRAP3, DCP1A, PALM2AKAP2, RAPGEF6, LPIN1, AAK1, SNIP1, CEP170, ARHGEF10, TRA2A, NUMA1, KIFAP3, HP1BP3, CAD, MED1, GATAD2B, GBF1, SPTAN1, EDC4, MKI67, RBM12B, ROCK2, ATXN2L, ARAF, TRERF1, ARHGAP12, CDK13, KAT7, MICAL3, PCGF6, DENND4C, PTPN14, MINK1, SGTA, PATL1, FRMD4A, NOTCH2, RAF1, LMNA, TRIP12, RAB11FIP5, PACS1, MSH6, SIPA1L2, CDC23, RBMX2, AFAP1, WRAP53, AMPD2, IRS2, TJP1, DLC1, WIZ, POLR1G, CNOT12, ZC3H13, FXR2, MYO18A, AATF, MAP4, ITPRID2, CIC, GTSE1, EIF4B, EPN1, ZNF638, TBC1D10B, DIDO1, RALBP1, ATAD2, PRRC2A, CD2AP, SLTM, PCBP1, ADAT1, DNTTIP2, ERCC6L, RPL13, RNPS1, SQSTM1, C2CD5, ZNF185, CBARP, BUD13, HIVEP2, WASHC2C, SFSWAP, NIPBL, SLCO4A1, HACE1, CDC42EP4, BAZ2A, SYNPO, PTPN12, TCOF1, MCRIP1, AKT1S1, BCLAF1, CTNND1, MAP7D1, PPFIBP1, RANBP2, EEF1D, ARHGAP29, TOP2B, SNX17, RB1, TMEM154, RMDN3, XRCC1, CAP1, CAVIN1, NELFA, AHCTF1, SH2B3, CRTC2, SMARCAD1, SPTBN1, ELL, PARP1, ANLN, TJP2, CCDC88A, ZC3H18, LIMA1, VCL, AEBP2, SRRM2, SAV1, SLC39A14, TNS3, UBR5, MICALL1, MEPCE, LARP1, UBAP2L, ATRX, SLC38A1, NDRG3, MIDEAS, RAPH1, DTL, REPS1, ARHGEF17, AHNAK, UTP18, NUP98, MATR3, CHAMP1, VIM, PLEC, ZBTB21, RAB11FIP1, SMAP2, SRRM1, XRN2, SLC4A4, NCOR2, MAP1B, SHROOM4, TOPORS, TPD52, WNK1, RASAL2, PSIP1, SASH1, CEP170B, SCRIB

Column: 41467_2024_45324_MOESM7_ESM.xlsx-Fig_3b-3c-Overlapped_proteins_in_WM793_WM1366; 41467_2024_45324_MOESM7_ESM.xlsx-Supplementary_Fig_3d-Overlapped_proteins_in_WM793_WM1366
Genes (85): SLTM, HACE1, THRAP3, MINK1, MED1, EDC4, NUP98, LMNA, CNOT12, ITPRID2, PACS1, CHAMP1, AAK1, MAP7D1, KAT7, SRRM2, LPIN1, KIF13B, PTPN12, POLR1G, MYO18A, CEP170B, CRTC2, MICAL3, RAF1, PLEC, ARHGEF11, DENND4C, MEPCE, SCRIB, TOP2B, WNK1, MAP4, SQSTM1, LIMA1, CAVIN1, LARP1, RB1, NES, EEF1D, PPFIBP1, NOTCH2, ATRX, RAB11FIP5, GATAD2B, PTPN14, TCOF1, ARHGEF17, RANBP2, GBF1, MAP1B, UBAP2L, AHNAK, VCL, RALBP1, REPS1, ATXN2L, AATF, PHLDB1, ZC3H13, CDK13, HP1BP3, SASH1, SRRM1, CEP170, NUMA1, CTNND1, NCOR2, EIF4B, IRS2, ROCK2, CDC23, MATR3, ANLN, SMARCAD1, CD2AP, ZBTB21, PATL1, PALM2AKAP2, VIM, RAB11FIP1, FXR2, BUD13, PCBP1, TRIP12

Column: 41467_2024_45324_MOESM7_ESM.xlsx-Fig_3b-3c-Unnamed_22; 41467_2024_45324_MOESM7_ESM.xlsx-Supplementary_Fig_3d-Unnamed_22
Genes (123): MTDH, MTCL2, VPS50, NDRG1, MARK2, PBK, EPHA2, SPAG9, AKTIP, INF2, CMTR1, HUWE1, ARFGEF2, ANLN, CBX4, MTCL1, UBE4B, ESYT2, NF1, NCOR2, LARP1, LMO7, BRDT, FAT1, SRRM1, EMD, LMNA, PKN2, TASOR, ZMYM4, SRRM2, FMN2, KMT2A, NSD3, BAZ2A, MORC2, ACSS2, DOCK7, DIDO1, IRS2, ZYX, ATN1, SPEN, CDK13, ATF3, SVIL, RBM14, BAG3, ATXN2, CNPY2, SLTM, ALS2, RAPH1, ATRX, PI4KB, DUS1L, RFC1, LPIN1, CDK12, EHBP1, NPM1, PCM1, PACS1, G3BP2, WNK1, PRR12, ABI2, FLNC, TACC2, CALD1, CLSPN, LYST, RBP2, NUP88, SENP3, SRP72, HPS5, LASP1, TANC1, TJAP1, JUNB, VIPAS39, PLEC, NUP35, ACAP2, PCBP1, MAP1B, CHD1, XPR1, BRD4, NAV1, MEF2A, ABCF1, NCOR1, ADAT1, PPP1R12A, PARP12, MATR3, EAPP, LATS1, EHD2, CCNL2, CIC, ELL, LMNB1, RB1, FCHO2, GBF1, BCAR3, SIPA1, TSC2, NUMA1, MTMR6, LIMA1, PARD3, RHPN2, DDX41, PSIP1, SRSF2, PPIP5K2, REPS1, DAXX, MAP4

Column: 41467_2024_45324_MOESM7_ESM.xlsx-Fig_3b-3c-Unnamed_29; 41467_2024_45324_MOESM7_ESM.xlsx-Supplementary_Fig_3d-Unnamed_29
Genes (91): CALU, RBM10, EPHA2, GTSE1, KMT2B, CDK13, TRA2B, FAT1, TBX2, PARP12, XRCC1, CIC, MSH6, AAK1, PCM1, TJP2, MEF2D, PCBP1, SYNRG, LMO7, ZZEF1, BAZ2A, EEF1D, PI4KB, FLNA, CCDC88A, LIMA1, SGTA, RBP2, WIZ, SMAP2, CDC42EP4, DDX3Y, DOCK5, WAC, PHRF1, RASAL2, ROCK2, SRRM1, NELFA, SRRM2, XRN2, RAPH1, CRTC3, YAP1, SCRIB, SUGP1, PSIP1, NCOR1, NEK7, ATRX, BAG3, GBF1, KAT7, LMNA, HUWE1, RAF1, MAP1B, AP1M1, PRR12, SPTBN1, CD2AP, HTT, PHF3, FLNC, ALS2, DHX16, CDK12, EEF1G, IRS2, DDX20, ICE1, ESF1, TOP2B, LYN, BRAF, ERBIN, SNX17, NCOR2, RB1, NUMA1, DBNL, FCHO2, PBRM1, PUM2, SASH1, EPN1, SNIP1, UBR5, DTL, TOP2A

Column: 41467_2024_45324_MOESM7_ESM.xlsx-Fig_3b-3c-Overlapped_proteins_in_WM793_WM1366_1; 41467_2024_45324_MOESM7_ESM.xlsx-Supplementary_Fig_3d-Overlapped_proteins_in_WM793_WM1366_1
Genes (32): RBP2, SRRM1, NCOR1, ATRX, PCM1, GBF1, IRS2, BAG3, NUMA1, NCOR2, LMNA, CDK13, RAPH1, ALS2, PI4KB, PSIP1, FAT1, HUWE1, PRR12, FCHO2, PCBP1, BAZ2A, LIMA1, CIC, SRRM2, LMO7, PARP12, EPHA2, CDK12, MAP1B, FLNC, RB1

Column: 41467_2024_45324_MOESM7_ESM.xlsx-Fig_5a-Unnamed_3
Genes (66): SLC4A7, CD276, PLAUR, MGAT5, CCDC126, KRT35, ITGB5, HADHA, PIGS, ABCE1, DNAJB11, TMED9, KIAA0319L, EEF1B2, PCDH1, SNRPE, DSG2, CTNNB1, SFXN1, PRNP, IGFBP3, CD36, SNU13, IPO7, HADHB, MGAT2, LDLR, CDH13, PIGK, ICAM1, FN1, FAM20C, UGGT1, SGCD, B4GALT5, COL18A1, ADGRG1, RPL10A, TIMP3, PTK7, SLC26A2, TPBG, PRPF8, MYH11, IL1RAP, XPO1, EGFR, SSH1, C1orf35, SDF4, PLAT, ST3GAL6, SLC1A5, ADAM15, L1CAM, HACD3, TFRC, KPNA2, HM13, TMED1, TMED4, CHST14, CHST3, TTYH3, FAP, GOLM1

Column: 41467_2024_45324_MOESM7_ESM.xlsx-Fig_5a-Unnamed_16
Genes (23): ITGA2, EGFR, TMED4, PCDH1, CTSB, FAT1, TUBB6, CHST3, ITGA3, TOMM40, CTSZ, AP1G1, SGSH, ITGA5, GRID2IP, TPBG, DNAJB11, GOLM1, CD44, AIMP2, DDR2, L1CAM, CDH2

Column: 41467_2024_45324_MOESM7_ESM.xlsx-Supplementary_Fig_2-FUT4_fold_change_Relative_to_CSS_-Supplementary_Fig_2b
Genes (11): FUT9, POFUT3, FUT8, POFUT1, POFUT2, POFUT4, FUT5, FUT3, FUT6, FUT7, CMAS

Column: 41467_2024_45324_MOESM7_ESM.xlsx-Supplementary_Fig_3c-FUTs_fold_change_Relative_to_EV
Genes (11): POFUT4, FUT8, FUT3, POFUT1, FUT7, FUT9, POFUT3, POFUT2, FUT6, FUT4, FUT5
